Paper: PMC9781679
Source: Rummagene, which extracts columns of genes from supplementary tables. Genes are given as human symbols even where the study used another organism, and not in the table's order.

Column: ijms-23-15825.nxml--Unnamed_0
Genes (5): HSD17B13, MBOAT7, MTARC1, PNPLA3, TM6SF2
